Source: Rummagene, which extracts columns of genes from supplementary tables. Genes are given as human symbols even where the study used another organism, and not in the table's order.

Genes (5): RPS13 RPS15 RPS17 RPS19 RPS5
Column: pnas.2404924121.sapp.pdf-0-S2

Paper: PMC11648604
